Gene lists read by software from the paper's tables and supplementary files (Rummagene). Names were converted to human gene symbols, whatever the organism studied; row order is not kept.

Genes (9): SP1, SP2, SP3, SP4, SP5, SP6, SP7, SP8, SP9
Column: 11042_2020_Article_10134.nxml--Security_Properties
Caption: Table **3**  Comparison of Security EfficienciesSP1SP2SP3SP4SP5SP6SP7SP8SP9SP10SP11SP12SP13SP14SP15

Paper: PMC7659916
